Source: Rummagene, which extracts columns of genes from supplementary tables. Genes are given as human symbols even where the study used another organism, and not in the table's order.

Genes (19): FAU, HTR1E, PSMD1, RPS13, RPS15, RPS16, RPS17, RPS18, RPS19, RPS20, RPS21, RPS23, RPS24, RPS25, RPS26, RPS27, RPS28, RPS29, RPS5
Column: EC-22-0437.nxml--Number
Caption: system consists of 32 commercial gas sensors and their target gases are shown in **Table 1**  Summary of the sensor arrayS1S2S3S4S5S6S7S8S9S10S11S12S13S14S15S16S17S18S19S20S21S22S23S24S25S26S27S28S29S30S31S32

Paper: PMC9986382
